Paper: PMC5563112
Source: Rummagene, which extracts columns of genes from supplementary tables. Genes are given as human symbols even where the study used another organism, and not in the table's order.

Column: APJCP-18-271.nxml--Gene
Caption: family genes (E2F1~E2F8) were searched. SNPs with global minor allele frequency (MAF)>0.001 were listed (**Table 2**)  Genetic Variants in Exon Region of E2F Family Genes with Global Minor Allele Frequency >0.001E2F1E2F2E2F3E2F4E2F5E2F6E2F7E2F8
Genes (8): E2F7, E2F1, E2F6, E2F8, E2F5, E2F2, E2F4, E2F3
